Paper: PMC10197621
Gene lists read by software from the paper's tables and supplementary files (Rummagene). Names were converted to human gene symbols, whatever the organism studied; row order is not kept.

Column: media-5.xlsx-Supp_table_7_1-Unnamed_5
Caption: using the Fixation Index (FST) within each major population (AFR, AMR, EAS, EUR, SAS; **Supplementary Table 7.1**)
Genes (1132): A2M AAMP AARS1 ABCA10 ABCA12 ABCA8 ABCA9 ABCB5 ABCC12 ABCD4 ABCG4 ABHD14A ABHD14A-ACY1 ACAD11 ACSM2A ACSS1 ADAM17 ADAM29 ADAM32 ADAM8 ADAMTS12 ADAMTS15 ADAMTS16 ADAMTS8 ADAMTSL4 ADAT1 ADCY10 ADGB ADGRE2 ADGRV1 ADH1B AFG2B AFTPH AGA AGBL3 AGBL4 AGL AGMO AGRN AGXT2 AHNAK2 AIP AKAP1 AKNA AKR1B10 AKR1C3 AKR7A2 ALDH1L1 ALDH2 ALDH3B2 ALMS1 ALOXE3 AMER2 AMOTL2 ANK3 ANKDD1B ANKRD11 ANKRD16 ANKRD45 ANKRD60 ANO7 ANXA4 AOC3 APLP2 APOBR APOF APOL1 APOL3 APPBP2 AQR ARHGAP28 ARHGAP29 ARHGEF12 ARHGEF17 ARHGEF4 ARHGEF40 ARID3C ARID5A ARL6IP4 ARMH2 ASB10 ASCC2 ASPSCR1 ASXL1 ATAD3A ATAD5 ATG2A ATG2B ATL2 ATM ATP2A3 ATP4B ATRN ATXN2 ATXN7 AVPR1A AZIN2 B3GNT4 B4GALNT3 BCAR3 BCAS1 BCAS3 BCL2L12 BCR BCS1L BIRC3 BLTP3B BNIP5 BPI BPIFA2 BPIFB1 BRAT1 BRCA2 BST1 BUB1B C10orf90 C11orf16 C18orf63 C1orf116 C1orf167 C1orf174 C1orf198 C1orf94 C20orf144 C2orf42 C4orf36 C4orf50 C8A C8orf74 C8orf82 C9orf153 CACNA1I CALR3 CAPN11 CAPN9 CASP5 CASQ2 CASR CASS4 CATSPER3 CBLC CBY3 CC2D1A CCDC102B CCDC150 CCDC18 CCDC187 CCDC198 CCDC27 CCDC63 CCDC66 CCDC7 CCDC9 CCM2 CCNE2 CCT3 CD320 CD4 CD52 CD96 CDAN1 CDCP1 CDHR2 CDX2 CEACAM1 CEACAM5 CEACAM8 CELA3B CEMP1 CENPE CEP152 CEP290 CEP295 CEP295NL CEP68 CEP76 CEP89 CERCAM CES4A CES5A CFAP20DC CFAP263 CFAP53 CFAP54 CFAP65 CFAP91 CFH CHADL CHAT CHCHD10 CHCT1 CHGB CHL1 CHRNA5 CHST12 CHSY3 CIAO3 CIITA CIRSR CIZ1 CLCA4 CLDND2 CLN8 CLOCK CLTCL1 CLU CMTR2 CMYA5 CNGB3 CNOT12 CNTD1 CNTLN CNTN3 COL12A1 COL15A1 COL17A1 COL24A1 COL4A2 COL4A4 COL6A3 COL6A6 COL8A2 COL9A3 COMP COPE COQ3 CPA3 CPAMD8 CPLANE1 CPNE3 CPNE7 CPZ CR1 CRACD CRIM1 CRNN CRYBG1 CSMD2 CSMD3 CTAGE1 CTDP1 CTNND1 CTSH CTSW CTTN CUBN CXCR6 CYB5R2 CYB5R3 CYB5R4 CYLC2 D2HGDH DAPK1 DAW1 DCAF15 DCBLD1 DCDC1 DCHS2 DCXR DDX60L DEFA6 DEFB116 DENND10 DENND4A DENND4C DHDH DHRS3 DIDO1 DIP2A DISP2 DLGAP5 DMBT1 DNAAF4 DNAAF8 DNAH10 DNAH14 DNAH3 DNAH7 DNAH8 DNAH9 DNAI1 DNAJC17 DNAJC5G DNMT1 DPH6 DPT DRC1 DSC2 DSEL DSP DUOX1 DUOXA2 DUSP16 DVL1 DYTN DZIP1L ECHDC3 EEF1D EFCAB12 EFCAB9 EFEMP2 EGF EHBP1L1 EIF2D ELOA ELP1 EMILIN3 ENOX1 ENPP7 EP400 EPC1 EPG5 EPHA10 EPHA6 EPOR EPS8L3 ERCC4 ERICH6 ERN1 ERVMER34-1 ESPL1 EVC EXD3 EXOC3L4 EXOSC6 EXTL1 EYA1 F2RL1 F5 FAAP100 FAM107B FAM114A1 FAM184B FAM193A FAM209B FAM229A FAM240A FAM53A FANCA FARP2 FAT4 FBLN2 FBN1 FBN3 FBXO32 FBXO4 FBXO43 FCGBP FCRL5 FGD5 FGF6 FGFR2 FHAD1 FJX1 FKBP8 FLG FLG2 FLT3 FMNL2 FMO4 FN3KRP FNDC1 FNDC7 FOXD1 FOXM1 FREM1 FREM2 FREM3 FRMPD1 FSIP2 FUT2 FUT4 FUT9 FYB1 FYB2 GAD1 GALNS GALNT16 GALR1 GARIN4 GARIN5B GBP4 GCFC2 GCNT7 GGT5 GIMAP6 GJB2 GJB4 GKN2 GLB1 GLP1R GLT1D1 GMNN GOLGA2 GOLIM4 GOLM1 GOT1L1 GP9 GPIHBP1 GPLD1 GPR142 GPR152 GPR153 GPR179 GPRC5A GPRIN3 GREB1 GRIP1 GSDMB GUF1 H1-8 HAP1 HAPLN1 HAUS8 HBM HEATR5A HELQ HEPHL1 HERC6 HESX1 HEXA HHIPL2 HIPK4 HMCN2 HOXD1 HR HRNR HSD17B13 HSD3B1 HSD3B7 HSPG2 HTR3C ICAM1 ICE1 IFI27 IFNAR1 IFNGR1 IFNK IGFALS IGFL4 IKBKE IL17RA IL20RA IL31RA IL4R IL6R IL6ST IMPG1 INSL6 IPMK IQGAP3 IQUB ISX ITGA8 ITGAX ITIH3 ITIH4 ITIH5 IYD KANK1 KAT2B KCNH7 KCNJ1 KCNJ16 KCNK13 KCNK6 KCP KCTD14 KDM6B KIAA0586 KIAA0825 KIAA1671 KIF16B KIF19 KIF20B KIR3DL2 KIRREL2 KL KLF14 KLF17 KLK14 KLRD1 KMT2A KMT2D KRT13 KRT6A KRT72 KRT78 KRT81 KRTAP19-8 KRTAP4-3 KRTAP4-4 KRTAP4-6 KRTAP6-3 LAIR2 LAMA1 LAMB1 LAMB4 LANCL2 LAPTM4A LAYN LCE2A LCOR LEFTY1 LGALS16 LGR6 LIFR LILRB2 LINGO4 LINS1 LIPE LMAN1L LMTK1 LOXL1 LPP LRG1 LRGUK LRP1B LRP4 LRP6 LRRC23 LRRC32 LRRC37A3 LTF LTN1 LUZP1 LY75 LY75-CD302 LYLDT1 LYST MACROD2 MAL2 MALRD1 MAN1B1 MAN2A2 MAN2C1 MAP10 MAP1S MAP3K19 MAP7D1 MAPT MARK3 MBD4 MBOAT1 MCF2L MCM8 MDGA2 MEGF6 MEGF9 MEN1 MEOX2 MESP2 METAP1D METTL17 METTL27 MFSD8 MGAM MICALL2 MICU3 MIER3 MINDY1 MISP MLPH MMACHC MNS1 MOCS1 MOK MPP7 MRGPRG MRI1 MROH1 MROH2A MRPL28 MRPL37 MRPL44 MRPL46 MRPL55 MRPS11 MS4A13 MS4A7 MS4A8 MSMP MSS51 MST1R MTA1 MTARC1 MUC17 MUC19 MUC4 MUC5B MUSTN1 MX2 MYBBP1A MYEF2 MYG1 MYH15 MYL5 MYLK MYO1A MYO1C MYO3B MYO5A MYO5B MYO6 MYOM1 MYOM2 MYOZ3 MYPOP MYRF MYRIP N4BP2L2 N4BP3 NAA16 NAA25 NANOS1 NAPEPLD NAT8 NAV1 NCF2 NCMAP NCOA6 NDFIP2 NDUFAF7 NEB NEK10 NEMF NES NFIC NID2 NIPAL2 NIPSNAP3B NLN NLRC3 NLRP6 NLRP8 NOL11 NOTCH3 NOX5 NR4A1 NRG1 NRIP1 NRM NRN1L NSMCE3 NSMCE4A NTF3 NTSR2 NUBP2 NUDT22 NUP160 NUTM1 NYNRIN OAS3 OBSCN OCA2 ODAD2 ODF1 OOEP OPRM1 OR10A4 OR10G7 OR10G8 OR10G9 OR13C5 OR1G1 OR1L1 OR1L3 OR1Q1 OR2AE1 OR2B11 OR2C1 OR2D2 OR2G3 OR2L13 OR2T10 OR2T6 OR2W3 OR4K14 OR51B5 OR51I1 OR51I2 OR51Q1 OR51S1 OR51V1 OR52W1 OR56B1 OR5B3 OR5H6 OR5K3 OR5T3 OR6B1 OR6C3 OR6C4 OR6C6 OR6C74 OR6K6 OR6T1 OR8D1 ORM2 OSGIN1 OSMR OTOF OTOP1 PACS2 PACSIN3 PADI6 PAICS PAK5 PAN2 PAPLN PAQR7 PARP15 PARP3 PARP4 PASK PATJ PATZ1 PCARE PCDHA3 PCDHA5 PCDHA6 PCF11 PCLO PCM1 PCNT PCNX2 PCSK5 PDE8A PDGFRB PDZD2 PDZRN4 PEDS1 PEDS1-UBE2V1 PEG3 PEX3 PGM1 PHLPP2 PHYKPL PI16 PIGP PIGR PIGT PITRM1 PKD1 PKD2L1 PKDREJ PKHD1 PKHD1L1 PLA2G4F PLB1 PLCB2 PLD1 PLEC PLEKHA7 PLEKHH3 PLIN1 PLPPR3 PMPCB PMVK PNLIPRP3 PNPLA7 POC5 POFUT3 POLD4 POLR1A POLR1E POMGNT1 PPEF2 PPL PPY PRAM1 PRDM7 PRDX5 PRG2 PRG4 PRMT2IP PRMT3 PRODH2 PRRT3 PRSS21 PRSS33 PRSS41 PRSS53 PRUNE1 PRXL2C PSAPL1 PSD2 PSKH2 PSMD5 PTCD3 PTGER1 PTPN12 PTPN14 PTPRC PTPRQ PTX4 PYGM QRICH2 QSOX1 R3HDM2 RAB11FIP1 RAB17 RAB36 RABEP2 RABGAP1L RALBP1 RANBP3L RASA2 RASSF1 RBM19 RBM38 RCOR2 RECQL4 RESF1 RETREG2 REV1 RFPL2 RFT1 RFXANK RGL4 RGS3 RHBDD1 RHCE RIF1 RILP RLF RNASE11 RNF168 RNF213 RNF223 RNF225 RNF6 ROBO4 ROM1 RP1L1 RRP1B RSPH3 RSPH6A RUFY4 RUNDC1 RXFP4 RYR1 S100A7A SACK1B SACK1C SALL2 SAMD9 SAP30 SARS2 SAXO4 SCAF1 SCAMP2 SCARF1 SCG3 SCIN SCLY SCN9A SCNN1D SCO1 SDC3 SDK2 SDR42E1 SDSL SEL1L3 SELL SEMA3C SEMA4C SEMA6A SEMA6D SENP8 SERPINA3 SERPINA9 SERPINB3 SERPINB4 SETD2 SEZ6L2 SFI1 SFTPB SGSM1 SH2B3 SH3BP1 SH3D19 SHANK2 SHF SHISA8 SI SIAE SIGLEC11 SIGLEC9 SIPA1L2 SIX4 SLC14A1 SLC20A2 SLC22A14 SLC22A25 SLC25A2 SLC26A6 SLC28A2 SLC2A10 SLC34A2 SLC36A3 SLC38A4 SLC38A7 SLC39A11 SLC39A12 SLC39A13 SLC39A4 SLC47A1 SLC4A3 SLC5A9 SLC6A13 SLC7A10 SLC7A14 SLC7A2 SLC9C2 SLCO4A1 SLITRK6 SLX4 SMCO1 SMCP SMIM23 SMPDL3A SMTN SMYD2 SNX19 SNX20 SOX17 SOX7 SP4 SPAG16 SPAG9 SPATA13 SPATA2 SPATA31E1 SPATA46 SPATC1L SPEM2 SPHK2 SPIDR SPRR2D SPSB2 SPTA1 SPTBN5 SRCIN1 SRMS SRP72 SSC4D SSTR3 ST14 STAG1 STARD9 STAT2 STIMATE-MUSTN1 STK36 STRIP2 STRN4 STX2 STXBP4 SUCLG2 SUN2 SVOPL SYCP2 SYMPK SYN3 SYNPO2L SYT12 TAAR6 TACC2 TACR2 TAF1B TAS1R1 TAS1R3 TAS2R1 TAS2R10 TAS2R16 TAS2R19 TAS2R8 TBCCD1 TCAP TCF21 TCF3 TCHH TCHHL1 TCIRG1 TCN2 TDP1 TEDC1 TEKT1 TEKT2 TEKT3 TELO2 TEX2 TG TGM3 TGM4 THBS4 THNSL2 THRAP3 TICRR TIGD6 TIMELESS TJP3 TLL1 TLR10 TM2D3 TMC3 TMED3 TMEM140 TMEM232 TMEM247 TMEM41B TMEM70 TMEM88 TMOD2 TMPPE TMPRSS15 TMPRSS4 TMPRSS9 TNC TNFRSF10A TNRC18 TOE1 TOP3A TPO TPTE2 TRDN TRIM26 TRIML2 TRNT1 TRPV2 TRPV3 TSC1 TSEN54 TSHZ2 TSPAN16 TSPAN8 TSSC4 TTC17 TTC21B TTC24 TTC29 TTC6 TTF1 TTLL2 TTLL3 TTN TXLNB TXNDC8 UAP1L1 UBQLNL UGT8 ULBP3 ULK4 UQCRC2 URB1 USP35 USP44 VCAN VGF VIRMA VIT VN1R4 VPREB3 VPS33A VRK3 VWA3A VWA5A VWF WDR38 WDR49 WDR53 WDR64 WNK4 XAF1 XIRP1 XPC XYLT1 YJU2B ZAN ZBTB41 ZBTB49 ZBTB9 ZC3H4 ZCCHC4 ZCCHC7 ZFP69B ZFPM2 ZG16 ZIM2 ZMYM6 ZNF107 ZNF140 ZNF155 ZNF17 ZNF200 ZNF214 ZNF221 ZNF222 ZNF225 ZNF230 ZNF257 ZNF268 ZNF341 ZNF37A ZNF404 ZNF415 ZNF425 ZNF438 ZNF442 ZNF45 ZNF473 ZNF484 ZNF492 ZNF506 ZNF510 ZNF518A ZNF518B ZNF548 ZNF560 ZNF577 ZNF579 ZNF614 ZNF727 ZNF74 ZNF774 ZNF799 ZNF804B ZNF808 ZNF843 ZNF90 ZNFX1 ZZEF1

Column: media-5.xlsx-Supp_table_7_2-Unnamed_6
Caption: using the Fixation Index (FST) within each major population (AFR, AMR, EAS, EUR, SAS; **Supplementary Table 7.1**)
Genes (1629): A2M AARD AARS1 ABCA12 ABCA13 ABCA5 ABCA7 ABCA8 ABCB11 ABCB4 ABCB5 ABCB6 ABCC11 ABCC2 ABCC3 ABCF2 ABLIM1 ACAD10 ACAD11 ACAN ACBD5 ACE ACIN1 ACKR1 ACO1 ACSF2 ACSM4 ACSM6 ACSS2 ACTBL2 ACTN2 ADAM15 ADAM18 ADAM2 ADAM28 ADAM29 ADAM7 ADAM8 ADAM9 ADAMTS10 ADAMTS14 ADAMTS5 ADAMTSL4 ADCY10 ADD2 ADGRA1 ADGRA2 ADGRA3 ADGRB2 ADGRE2 ADGRE3 ADGRG3 ADGRV1 ADH1B ADM ADTRP AFDN AFMID AGBL3 AHI1 AHNAK AHNAK2 AIPL1 AK9 AKAP10 AKAP11 AKNA AKR1B10 AKR1C3 ALDH2 ALDH3A1 ALDH3B2 ALDH5A1 ALDH7A1 ALPK1 ALS2 AMACR AMOTL2 AMPH ANKK1 ANKMY1 ANKRD16 ANKRD22 ANKRD23 ANKRD24 ANKRD26 ANKRD61 ANO6 ANO7 ANP32B ANTKMT ANXA3 ANXA4 AOC3 AOPEP AOX1 AP3B2 APBA3 APBB1 APBB3 APCDD1L APOB APOBR ARHGAP19 ARHGAP21 ARHGAP8 ARHGEF15 ARHGEF37 ARHGEF4 ARHGEF40 ARID3C ARL14 ARL5C ASAP3 ASB16 ASB18 ASCL4 ASH1L ASPM ASXL1 ASXL3 ATAD3B ATAD3C ATAD5 ATF4 ATF7IP ATF7IP2 ATG2A ATG2B ATIC ATL2 ATM ATOSA ATP13A5 ATP1A4 ATP2C2 ATP5F1B ATP6V1G3 ATP8B4 ATRIP ATRN ATXN7 AXDND1 AZIN2 B4GALNT4 BAALC BBOF1 BBS1 BBS5 BBX BCAR1 BCAS1 BCR BEST1 BIN1 BIRC6 BIVM-ERCC5 BKGD BLTP3B BMP3 BMPER BMS1 BNC2 BNIP5 BOC BOLL BPHL BPI BPIFA2 BPIFB1 BPIFB6 BRAT1 BRD8 BST1 BTN2A2 BTNL2 BUB1B C10orf120 C16orf54 C19orf12 C1orf116 C1orf141 C20orf141 C2CD3 C6orf163 C7 C8A C8orf58 C8orf74 CA1 CA6 CACNA1C CACNA2D4 CALCA CAMK4 CAND2 CAPN12 CAPN13 CAPN9 CAPS CARNS1 CARS1 CASD1 CASQ1 CASQ2 CAST CATSPERD CAV3 CAVIN2 CAVIN4 CBR3 CBY2 CCBE1 CCDC149 CCDC158 CCDC166 CCDC170 CCDC171 CCDC180 CCDC33 CCDC38 CCDC39 CCDC40 CCDC62 CCDC66 CCDC7 CCDC85C CCDC91 CCHCR1 CCL17 CCM2 CCT3 CD109 CD180 CD200R1L CD4 CD52 CDC42BPG CDHR5 CDIP1 CDSN CEACAM8 CELSR1 CELSR2 CELSR3 CENPE CENPT CEP120 CEP128 CEP152 CEP192 CEP250 CEP290 CEP295 CEP295NL CEP55 CEP72 CES5A CFAP107 CFAP44 CFAP46 CFAP58 CFAP61 CFAP68 CFAP69 CFAP77 CFAP90 CFAP91 CFD CHAD CHAF1B CHD1L CHD6 CHIT1 CHRNA5 CHRNA9 CHRNB2 CHRNB4 CHTF18 CIBAR2 CIDEA CIMAP1D CIZ1 CLC CLCA1 CLCA4 CLDN16 CLDN22 CLEC4C CLEC4M CLEC6A CLN3 CLPB CLTCL1 CLU CMYA5 CNKSR1 CNOT12 CNPY4 CNTD1 CNTLN CNTNAP4 CNTRL CNTROB COBL COG3 COL12A1 COL15A1 COL16A1 COL17A1 COL22A1 COL24A1 COL28A1 COL4A2 COL4A4 COL5A1 COL6A2 COL6A3 COL8A2 COL9A1 COL9A2 COMP COMT COPG1 COQ6 CORIN CPA5 CPAP CPLANE1 CPNE7 CPQ CPT1B CPT2 CPXM2 CR1L CRACD CRACDL CREB3L1 CRIPTO CRMP1 CRNN CROCC CROT CRYBG2 CRYGN CSMD1 CSMD2 CSMD3 CSPG4 CST8 CSTA CTAGE1 CTBP2 CTNNAL1 CTRB1 CUBN CUEDC1 CUL7 CWC22 CWH43 CXCR1 CYB5R2 CYP1A1 CYP24A1 CYP2B6 CYP2C8 CYP2C9 CYP4A22 CYP4B1 CYP4F11 CYTH4 CYYR1 DACT2 DAGLA DAW1 DBX1 DCAKD DCBLD2 DCHS2 DCP1B DDX11 DECR2 DEF6 DEFA4 DEFB135 DENND4C DEPDC5 DGAT2 DGKQ DHDH DHRS3 DHRS4 DHRS4L2 DIP2A DIP2B DIS3L2 DLGAP5 DLK1 DMBT1 DMKN DMRT2 DNAH1 DNAH10 DNAH11 DNAH14 DNAH2 DNAH3 DNAH5 DNAH6 DNAH7 DNAH8 DNAH9 DNAI1 DNAJC10 DNASE1 DNASE2B DNPEP DOCK10 DOCK5 DOK7 DOP1B DPH6 DPP9 DPT DPYSL4 DQX1 DRAXIN DRC1 DRC3 DRC4 DRD4 DSG1 DSG4 DSP DST DTD1 DUOX2 DUS2 DUSP5 DYRK4 DYTN EBLN2 ECEL1 ECHDC3 ECRG4 EEF1D EFCAB12 EFCAB6 EHBP1L1 ELP1 ELP2 EME1 EML2 ENDOV ENG ENPP5 ENTREP2 EPS15 ERAP2 ERBIN ERCC5 ERICH4 ERICH6 ERMAP ERN1 ESPL1 ETAA1 EVC EVPLL EXD3 EXOC3 EXOC3L1 F2 F5 FAABTP FAAP100 FAAP24 FAM124A FAM135A FAM178B FAM234A FAM24A FAM53A FANCC FARP2 FAT2 FBN3 FBRSL1 FBXO30 FBXO32 FBXO34 FBXW8 FCER1A FCHSD1 FCRL1 FCRL2 FCRL3 FCRL5 FCRL6 FDXR FER FETUB FGD2 FGD6 FGF20 FGGY FHL3 FIBP FIRRM FLG FLG2 FLNB FN1 FNDC7 FOCAD FOXH1 FOXRED2 FRAS1 FREM1 FREM3 FRS3 FSCN3 FTCD FUT2 FUT3 FYB1 FYB2 FYRD1 GAA GAL3ST4 GALC GALNS GALNT11 GALNT6 GARIN4 GARIN5A GAST GATA6 GBGT1 GBP5 GCM2 GCOM1 GDF5 GEMIN4 GFRA4 GGA3 GHRHR GIMAP8 GIPC2 GJB2 GJB4 GLB1L2 GLB1L3 GLI1 GLI2 GLMP GLT8D1 GOLGA3 GOLGA4 GOLM1 GP2 GPNMB GPR142 GPR148 GPR151 GPR3 GRHL2 GRIK4 GRIK5 GRIN3B GRM8 GSR GSTA3 GSTO1 GUCA1C GXYLT2 GYS2 H1-5 HAP1 HAUS5 HCRTR1 HDC HEATR3 HEATR4 HEATR5A HEATR6 HELB HELQ HELZ2 HGS HGSNAT HHIP HHIPL2 HIP1R HIRIP3 HK3 HLA-DQA2 HMCES HOMER2 HOOK2 HOXB9 HPSE HPX HR HRC HRG HRH4 HROB HS1BP3 HS3ST6 HSD17B4 HSD17B8 HSD3B7 HSPG2 HTR2A HTR3A HYI IDO2 IDUA IFI35 IFIT1B IFNGR2 IFNK IFNL3 IFRD2 IFT140 IFT38 IFT54 IFT81 IGFL3 IGHMBP2 IGSF21 IGSF22 IGSF9 IKBIP IKBKB IL16 IL17RA IL31RA IL40 INCENP INMT INSC INSL4 INTS4 IPPK IQCE IQGAP2 IQGAP3 IRX6 ISM2 ISX ITGA4 ITGA6 ITGA7 ITGAV ITGB4 ITGB5 ITIH1 ITIH5 ITPRID1 ITPRID2 JMJD7 JMJD7-PLA2G4B JSRP1 JTB KALRN KANK1 KANSL1L KCNK15 KCNK6 KCNK7 KCNMB1 KDF1 KIAA0232 KIAA0586 KIAA0753 KIAA1328 KIAA1549 KIAA1671 KIAA2012 KIF24 KIF25 KIF26A KIF2B KIR3DL1 KIRREL2 KL KLF10 KLHDC4 KLHDC7A KLK12 KLK4 KMT2D KNDC1 KNTC1 KPRP KREMEN2 KRT14 KRT16 KRT17 KRT24 KRT32 KRT36 KRT37 KRT7 KRT71 KRT72 KRT74 KRT75 KRT78 KRT79 KRT81 KRTAP1-1 KRTAP10-11 KRTAP10-9 KRTAP19-2 KRTAP19-3 KRTAP6-1 L3MBTL2 LACTB LAMA1 LAMA2 LAMA4 LAMB1 LAMB4 LARP4 LATS1 LCE2A LCE3A LDB3 LEFTY1 LGALS12 LGALS2 LGALS4 LGI3 LHFPL7 LILRA2 LILRB3 LIPE LIPK LIPM LMAN1L LMF1 LMNTD1 LMO7 LOXL2 LOXL3 LPA LPP LRGUK LRMDA LRRC23 LRRC24 LRRC37A3 LRRC8B LRRCC1 LRRTM3 LRTM1 LSM14A LTBP4 LTN1 LY6G5C LYPD6B LYPLAL1 LYRM2 LYSMD2 MACC1 MACF1 MADD MAG MAGI1 MAN2B1 MAN2B2 MAP1S MAP3K1 MAP3K20 MAP7D1 MAPKAPK2 MARCHF10 MASP2 MAVS MC2R MCAM MCEE MCM3AP MCMDC2 MCOLN2 MCTP2 MDM4 MEFV MEGF6 MEI1 MESP2 METAP1D METTL15 METTL24 METTL27 MFSD2B MFSD6L MICAL1 MLF1 MLH1 MLIP MLXIPL MMACHC MMP20 MMP7 MMS19 MNMIP1 MNT MOG MOGAT2 MOGS MPDU1 MPDZ MPHOSPH10 MPP4 MPPE1 MPZL3 MRAP MRGPRX3 MRI1 MROH6 MROH7 MRPL37 MRPL58 MRPS16 MRPS28 MRPS33 MS4A7 MSH2 MSLN MST1R MTARC1 MTERF3 MTFR1L MTHFD1 MTMR11 MTPAP MTR MTRF1 MTRR MUC16 MUC17 MUS81 MYBBP1A MYBPC3 MYCBP2 MYH1 MYH15 MYH4 MYL5 MYO18B MYO1A MYO1C MYO1F MYO1H MYO5B MYO9A MYOM1 MYOM3 MYPOP MYRF N4BP3 NAA16 NAALAD2 NAALADL1 NACAD NAGLU NAT2 NAXD NCAPD2 NCAPG2 NCBP3 NCF2 NCK1 NDOR1 NDUFA7 NEB NEBL NECAB2 NEK10 NEK11 NEK5 NELL1 NEMF NETO1 NETO2 NEU1 NEU2 NEURL2 NFATC2IP NFATC3 NHEJ1 NHSL1 NHSL3 NIBAN3 NID1 NIN NINJ2 NINL NIPSNAP3B NISCH NKAPL NKG7 NLE1 NLN NLRC5 NLRP1 NLRP10 NLRP8 NLRP9 NLRX1 NMS NMU NOCT NOD1 NOL12 NOP14 NOP9 NOTCH1 NOTCH3 NOTCH4 NOX5 NPC1L1 NPHP1 NPHP3 NPHS2 NPNT NR4A1 NRBP2 NRG1 NRIP1 NSMAF NSMCE4A NSUN4 NUDCD1 NUMA1 NUP43 NUP88 NUP98 NWD2 NXN NXNL2 NXPE1 OAZ1 OBSCN OBSL1 OCA2 ODF2L OGG1 OPLAH OPRD1 OR10A4 OR10A5 OR10G8 OR10G9 OR10H2 OR10K1 OR10R2 OR10W1 OR10Z1 OR11G2 OR12D2 OR13C5 OR13C9 OR14A16 OR1A2 OR1D2 OR1F1 OR1I1 OR1L3 OR1L8 OR2AE1 OR2AG1 OR2D2 OR2D3 OR2G3 OR2L13 OR2S2 OR2T6 OR2W3 OR2Y1 OR4B1 OR4C11 OR4D2 OR4D9 OR4K14 OR4P4 OR4S2 OR51B4 OR51F1 OR51G2 OR51I2 OR51M1 OR51Q1 OR51V1 OR52B2 OR52N1 OR5AC2 OR5AK2 OR5AR1 OR5AU1 OR5B2 OR5B21 OR5H1 OR5H14 OR5H6 OR5J2 OR5K1 OR5K2 OR5K3 OR5L1 OR5L2 OR5M11 OR5P2 OR6C2 OR6C6 OR6C74 OR6C76 OR6F1 OR6K2 OR6K3 OR6K6 OR6P1 OR6V1 OR6Y1 OR7A10 OR7A17 OR7A5 OR7D4 OR7G3 OR8B12 OR8D1 OR8D4 OR8J3 OR8K5 ORC1 ORM2 OS9 OSTM1 OTOF OTOG OVCH1 OVGP1 P3H2 PACSIN3 PADI1 PAK5 PALMD PAMR1 PAPLN PARD3B PARD6B PARP1 PARP15 PARP3 PARP8 PARVB PASK PATJ PATZ1 PAX4 PCARE PCDHA4 PCDHA7 PCDHB13 PCDHGA7 PCLO PCM1 PCNT PCP2 PCSK6 PCYOX1 PDCD11 PDE11A PDE4C PDE6A PDILT PDLIM3 PDSS1 PDZD2 PDZRN4 PEAK1 PEPD PER2 PET100 PEX14 PGAM2 PGLYRP3 PHETA2 PHLDB2 PI16 PIBF1 PIGB PIGM PIGR PIGT PIGX PIK3R4 PITRM1 PIWIL3 PJA2 PKHD1 PKP1 PLA2G4C PLA2G4F PLD1 PLEKHH2 PLEKHH3 PLEKHN1 PLSCR2 PLXNA2 PLXNA4 PNKP PNPLA1 PNPLA3 PNPLA7 POFUT3 POLG2 POLQ POLR1C POLR1E POLR2M POLR3A POLR3D POM121L12 POM121L2 PON1 POU2AF2 PPARGC1B PPEF2 PPFIA2 PPP1R12C PPP1R36 PPP1R9A PPT1 PRAG1 PRDM7 PREX2 PRG4 PRIMPOL PRKAG2 PRKN PRMT3 PROK1 PROSER1 PRR14L PRR30 PRR5-ARHGAP8 PRR5L PRRC2A PRSS38 PRSS48 PRSS53 PRUNE1 PRX PSMD5 PSMD9 PSMG2 PSORS1C2 PTAFR PTAR1 PTCD3 PTGES3L PTGES3L-AARSD1 PTGR3 PTPRD PTPRM PTPRQ PTPRU PTX4 PUM3 PURG PUS1 PUSL1 PWP1 QRFPR QTMAN RABEPK RABL2A RAD21L1 RAD51AP1 RADIL RAG1 RALGAPA1 RALGAPA2 RANBP17 RANBP3 RANBP3L RASEF RASSF1 RASSF5 RBFA RBM19 RBM20 RBM24 RBM26 RBM44 RBP5 RELN REM2 REP15 REV3L RFC1 RFPL2 RFT1 RFX7 RGPD3 RGS12 RGS22 RHBDF2 RHPN2 RILP RIMBP2 RIN1 RIPOR2 RLF RMP64 RNASE9 RNF113B RNF213 RNF31 RNF32 RNF43 RNPEP ROBO2 ROBO4 ROS1 RP1L1 RPE65 RPGRIP1 RPRD2 RPUSD1 RSAD1 RSPH3 RSPH4A RTEL1 RTN4 RUBCN RUFY4 RWDD2B S100A5 SAA1 SAAL1 SACK1D SACS SALL4 SAMD11 SASH1 SAXO1 SAXO4 SCAMP2 SCARA3 SCARF1 SCIN SCLT1 SCN5A SCN7A SCNN1A SCYL3 SDK1 SDK2 SDSL SEC16B SEC31A SEMA3C SEMA3F SEMA4A SEMA4B SEMA6A SENP7 SERINC5 SERPINB11 SERPINB3 SETBP1 SETD2 SETDB2 SFI1 SGSH SH2B2 SH2D4B SH2D7 SH3BP1 SH3D19 SH3PXD2A SH3RF3 SHANK2 SHPK SHQ1 SIL1 SIM1 SIMC1 SIPA1 SKIC3 SLAMF9 SLC10A1 SLC10A7 SLC12A4 SLC13A3 SLC16A11 SLC16A9 SLC17A1 SLC17A5 SLC19A2 SLC25A2 SLC25A21 SLC25A46 SLC26A11 SLC27A6 SLC28A2 SLC29A3 SLC2A5 SLC2A7 SLC34A1 SLC35A5 SLC35D4 SLC35G3 SLC37A3 SLC38A8 SLC47A1 SLC4A1 SLC4A7 SLC5A9 SLC67A2 SLC6A18 SLC7A13 SLCO5A1 SLFN13 SLFN5 SLIT3 SLX4IP SMCR8 SMG6 SMIM8 SMPDL3B SMTN SNAP47 SNX18 SNX21 SNX25 SON SORCS2 SOWAHC SOX17 SP4 SPAG16 SPARC SPATA33 SPATC1L SPEG SPIDR SPMAP2 SPNS1 SPTA1 SREBF2 SRFBP1 SRMS SRP72 SRRM4 SS18 SSH1 SSUH2 STAC STARD5 STARD9 STAT2 STAU1 STEAP3 STK36 SUCLA2 SUCLG2 SULT1B1 SULT1C3 SUN1 SUN5 SURF1 SWSAP1 SYDE2 SYNE1 SYNE3 SYNM SYPL2 SYT5 SYTL2 TAAR2 TAAR6 TAB1 TACR2 TAF4B TANC1 TANK TAP1 TARS1 TBC1D7 TBC1D8 TBC1D9B TBX18 TBXAS1 TCAP TCF25 TCHHL1 TCN2 TDRD6 TEAD2 TEKT2 TEKTIP1 TENM3 TET1 TEX2 TEX261 TEX35 TEX44 TFAP2E TG TGFB1I1 TGM3 TGM5 TGM7 THBS1 THBS4 THSD1 THSD4 THSD7B TIAM2 TIMD4 TJP2 TKT TLCD2 TLL2 TLR2 TM2D3 TMC3 TMC6 TMC7 TMCO5A TMED3 TMEM119 TMEM129 TMEM156 TMEM161B TMEM176B TMEM201 TMEM209 TMEM232 TMEM242 TMEM263 TMEM82 TMOD2 TMPRSS15 TMPRSS4 TMPRSS9 TMUB2 TNC TNFAIP3 TNFAIP6 TNFRSF10A TNFRSF13B TNFRSF18 TNFRSF1A TNK2 TNS1 TONSL TOP1MT TOP2B TP53TG5 TPD52 TPGS2 TPO TRAT1 TRDN TREM2 TREML4 TRIM17 TRIM22 TRIM26 TRIM29 TRIM45 TRIM51 TRIM66 TRIM7 TRIP11 TRMT10B TRPM1 TRPM5 TRPM6 TRPV2 TRPV3 TRPV4 TSPAN10 TSPAN16 TSPOAP1 TSR1 TTC22 TTC23L TTC32 TTC5 TTF1 TTLL10 TTLL4 TTLL8 TTN TTPAL TUBGCP6 TUFT1 TXNDC16 TXNDC8 TXNRD2 UBA5 UBA7 UBAP2 UBE2C UBE2U UBQLNL UBXN11 UGGT2 UGT1A1 UGT2B10 ULK3 ULK4 UNC13D UNC5B UNC5C UPK1B UQCRC2 URB1 UROC1 USH1G USP3 USP31 USP40 USP43 USP5 UTP20 VANGL1 VARS1 VCAM1 VIT VMA12 VPS13A VPS13C VPS13D VPS33A VPS54 VRK3 VSIG10 VSIG10L VSTM2L VSX1 VTCN1 VWA5B1 VWDE VWF WDHD1 WDR17 WDR19 WDR27 WDR38 WDR49 WDR54 WDR55 WDR83 WDR87 WFIKKN2 WHRN WNK2 WRAP73 WWOX XAF1 XDH XIRP1 XRCC1 XRN1 YDJC YEATS2 YLPM1 ZAN ZBTB47 ZBTB7C ZC3H12D ZC3HC1 ZFAND4 ZFHX3 ZFP14 ZFP69B ZFYVE27 ZMYND15 ZNF100 ZNF175 ZNF214 ZNF222 ZNF230 ZNF283 ZNF300 ZNF319 ZNF33A ZNF350 ZNF385D ZNF438 ZNF484 ZNF492 ZNF506 ZNF530 ZNF534 ZNF541 ZNF543 ZNF549 ZNF559 ZNF585B ZNF600 ZNF614 ZNF615 ZNF619 ZNF646 ZNF700 ZNF717 ZNF721 ZNF74 ZNF774 ZNF782 ZNF805 ZNF83 ZNF846 ZNF880 ZNF98 ZP4 ZPR1 ZSCAN29

Column: media-5.xlsx-Supp_table_7_3-Unnamed_19
Caption: using the Fixation Index (FST) within each major population (AFR, AMR, EAS, EUR, SAS; **Supplementary Table 7.1**)
Genes (11): ABCA8 ACAD10 CA1 CNTROB IFRD2 KRTAP19-3 MFSD2B PHETA2 USP40 ZMYND15 ZNF585B

Column: media-5.xlsx-Supp_table_7_4-Unnamed_1
Caption: using the Fixation Index (FST) within each major population (AFR, AMR, EAS, EUR, SAS; **Supplementary Table 7.1**)
Genes (10): ACTN2 ADGRE2 BTNL2 CCHCR1 GP2 NLRP10 NOTCH4 PAX4 PRRC2A TAB1
